Source: Rummagene, which extracts columns of genes from supplementary tables. Genes are given as human symbols even where the study used another organism, and not in the table's order.

Genes (6): CCDC158, EREG, HMGCLL1, RGPD1, RORA, UNC93A
Column: ol-13-06-4755.nxml--Downregulated_genes
Caption: downregulated [including epiregulin and RAR related orphan receptor A (RORA)] genes are listed in **Table I**  Top ten up- and downregulated genesGene symbolVN1R2TSPAN3KCTD4CECR9PCDH20FAM95ASEZ6LCYLC1SLC22A25HOXA1

Genes (8): CYLC1, HOXA1, KCTD4, PCDH20, SEZ6L, SLC22A25, TSPAN3, VN1R2
Column: ol-13-06-4755.nxml--Unnamed_3

Paper: PMC5453167
